Paper: PMC2997817
Gene lists read by software from the paper's tables and supplementary files (Rummagene). Names were converted to human gene symbols, whatever the organism studied; row order is not kept.

Column: v1.xml-Table_3-Unnamed_0
Genes (9): C2 C12orf57 C5 C7 C9 C6 ID1 C4A C3

Column: v1.xml-Table_6-Unnamed_0
Genes (7): F3 F7 F5 F2 F8 ATP5PF ID1
